Paper: PMC8419749
Source: Rummagene, which extracts columns of genes from supplementary tables. Genes are given as human symbols even where the study used another organism, and not in the table's order.

Column: CAM4-10-6114-s003.csv--Unnamed_5
Caption: 402 RESs were found significantly associated with disease‐specific survival in 11 cancer types (Table **S2**)  Table S2  Click here for additional data file
Genes (240): FAM180A ZNF70 FLAD1 SKA1 RSKR CCDC73 SMARCA4 SCARB1 WDR31 CSAD ITPA BAIAP2 HIF1A CCDC8 TCTA FAABTP EIF2S3 RPS9 ARRDC1 PGPEP1 ZNF738 NUP43 PTGES3 DNAJB6 RNF213 SRP54 SPACA9 TRAPPC4 JMJD1C PRODH PECAM1 SLC17A5 GNL3L FAM120AOS SH3BP2 ZNF397 ANKRA2 WDR4 STX8 CELF1 MATR3 CWF19L1 TMEM38A BCL2 DCAF16 TIPE1 ZNF714 GBP4 ANKLE2 RPA3 ATAD3B ACBD7 CENATAC RPS19 ATP5MC2 KLC1 PLBD2 TXNDC15 DPY19L4 XIAP MRNIP MBOAT7 TRAPPC3 VHL N4BP2L2 TAF1D CTSB EMP2 TUBA1C TBC1D9B OCIAD1 ATP2A1 C3 MYH14 ANKHD1 UBA1 FAM3A HAVCR2 FNDC3B TBL1XR1 RBM5 RNF180 SLC68A1 NARF CCDC136 TTLL7 RPAIN GUK1 DAPK3 GDF1 MRPL52 PSMA5 RNF114 CYP20A1 UPF3A ANAPC16 RPL30 TGOLN2 DYNLRB1 PFDN5 FAM168B CYCS CTSS MDM4 APPL1 WDR45 AUH HP1BP3 CCDC28A CHKA MRPL20 CARHSP1 GATD1 PADI2 ZNF780B MREG HAPSTR1 ANKRD10 UQCC1 DNAJC24 GGA2 MBD3 PRKCSH MAVS RALY NFATC2IP SOS1 THEM4 TMEM138 FOXK1 ZNF264 ST3GAL2 RPL27A ICMT TTF2 EFHC1 EIF3K SLC2A3 DNM1 TBCB SLC12A9 LCLAT1 SFXN1 GPNMB EEF2K PLEKHA5 C22orf39 GOLGA3 H2AZ2 FCF1 DNAJC11 ZNF785 UPP1 INTS11 ITGAE CNTN1 COQ4 DNAJA1 SAMHD1 SDC3 PTPRZ1 BAZ2B PFKP TMT1A C2orf68 RHOQ STX2 DSEL UGGT1 HAUS2 SYMPK NDUFC2 SPTAN1 CCAR1 DPH1 FADS1 ZNF329 LIMD1 MRPS16 RUFY3 ZNF786 MYO10 DMTF1 RBBP9 MAGT1 DHODH SPC24 EEF1D POLH TRIM27 SUMF2 TIMM50 USP37 PNPLA3 TAF1B NDUFV3 MTDH IFI27L1 ITGB1BP1 EFNA1 RPS29 CALR ZNF611 ARPC2 SMYD4 LMAN1 CACNA2D1 COX18 NBPF10 RBM34 LYRM7 FOXJ3 SIRT2 SMC5 ZNF500 CD70 SLC25A3 RPS8 ZFP14 POPDC1 SOD2 PIK3CD KRABD2 LDHA STAMBP SAFB2 GJC1 NPLOC4 MEIS3 HARS1 PSME3IP1 VSIG1 FRMD8 AP1S3 PCNX2 SYAP1 RBX1 RPS20 OGA DNAL1

Column: CAM4-10-6114-s004.csv--Unnamed_5
Caption: gains and 1206 losses of RBP binding sequence (Figure 4A, Table 2, and Table **S4**)  Table S4  Click here for additional data file
Genes (234): RPS9 SMC5 ZNF264 SAFB2 SDC3 CYP20A1 LCLAT1 CCDC8 DPY19L4 TGOLN2 TIMM50 EFNA1 PIK3CD MYH14 STAMBP ST3GAL2 SPACA9 ZNF611 ZFP14 UPF3A VSIG1 WDR45 CELF1 CD70 PADI2 BAIAP2 TRAPPC4 PRKCSH TAF1B HIF1A TMEM38A ANAPC16 PLBD2 DPH1 RNF114 ITGAE SH3BP2 TMEM138 STX2 SOD2 ZNF780B BCL2 RALY SLC68A1 RBM5 ATP5MC2 ZNF714 CCDC73 ACBD7 LIMD1 RBX1 PLEKHA5 MRNIP RPAIN AP1S3 USP37 MEIS3 ZNF738 SLC25A3 EFHC1 XIAP LMAN1 GDF1 RSKR EEF1D RNF180 PNPLA3 MREG NBPF10 MATR3 RNF213 SYMPK DNAJB6 TTLL7 IFI27L1 RPL30 SFXN1 DNAL1 STX8 H2AZ2 UBA1 EMP2 RPS20 TRAPPC3 TBC1D9B MRPS16 PFKP OGA CCDC28A MRPL52 CSAD GJC1 DHODH CARHSP1 KLC1 RBBP9 CYCS RPS19 PRODH SUMF2 WDR4 C3 ITGB1BP1 CENATAC DYNLRB1 COX18 RBM34 SCARB1 APPL1 RHOQ ZNF786 UQCC1 DMTF1 HAVCR2 NDUFV3 FAM3A SPC24 CWF19L1 FAM180A ZNF500 ITPA SRP54 ARPC2 LDHA SAMHD1 ANKRD10 INTS11 RPS8 ANKLE2 JMJD1C MAVS DAPK3 CNTN1 UPP1 TBL1XR1 PSME3IP1 GUK1 PGPEP1 FOXJ3 ANKHD1 UGGT1 KRABD2 MTDH TTF2 GATD1 RPS29 TXNDC15 C2orf68 NPLOC4 SYAP1 PTPRZ1 SLC2A3 CALR NFATC2IP COQ4 HAUS2 PFDN5 FAM120AOS FAABTP TBCB EIF3K OCIAD1 CACNA2D1 EEF2K MYO10 SOS1 ZNF70 HAPSTR1 DNAJC11 PECAM1 FRMD8 GOLGA3 FOXK1 BAZ2B GPNMB FADS1 DCAF16 ARRDC1 TAF1D DNM1 FNDC3B CTSS RPA3 CTSB ICMT GNL3L PCNX2 SMYD4 SPTAN1 CCAR1 NARF FAM168B NDUFC2 TMT1A ATP2A1 N4BP2L2 HARS1 MDM4 MRPL20 DNAJA1 RUFY3 SIRT2 SMARCA4 ZNF329 TRIM27 FCF1 DNAJC24 NUP43 EIF2S3 HP1BP3 AUH TCTA CCDC136 CHKA ANKRA2 MAGT1 POLH RPL27A TIPE1 LYRM7 WDR31 MBD3 PSMA5 SKA1 VHL ATAD3B GBP4 SLC17A5 ZNF397 POPDC1 C22orf39 DSEL THEM4 ZNF785

Column: CAM4-10-6114-s004.csv--Unnamed_11
Caption: gains and 1206 losses of RBP binding sequence (Figure 4A, Table 2, and Table **S4**)  Table S4  Click here for additional data file
Genes (141): EIF4G2 RBM25 PPRC1 DDX19B HNRNPF LIN28A SNRPA EIF4A3 RBMY1A1 PABPN1 RBM8A FMR1 PCBP1 IGF2BP1 RBM38 RBM47 RBMS3 FUBP1 ILF2 HNRNPA2B1 ESRP1 RBMX NUP42 ZNF326 HNRNPH3 ZC3H10 SFPQ SRSF1 TIA1 PABPC3 SRSF3 SRSF8 TRNAU1AP SRSF6 YBX1 SRSF4 KHSRP IGF2BP2 IGF2BP3 SRSF9 HNRNPL RALYL ENOX1 ZRANB2 SF1 KHDRBS3 CPEB4 RBM42 RBM5 NXF1 KHDRBS2 NOVA1 SRSF10 HNRNPA1 RBM41 G3BP2 CNOT4 HNRNPDL RALY RBM6 A1CF HNRNPA1L2 NOVA2 RBM15B HNRNPM HNRNPH2 MATR3 SRSF2 ZNF638 PPIE EIF4B ZCRB1 RC3H1 RBM3 SNRNP70 CPEB2 UNK TAF15 PCBP4 TIAL1 SRSF7 ELAVL3 MSI1 MBNL1 HNRNPU PUM1 CELF6 EWSR1 TRA2B ELAVL4 HNRNPA0 RBM28 TARDBP PCBP2 RBM4 RBM45 SYNCRIP PTBP1 PUF60 ZFP36 PTBP2 HNRNPC CELF5 CELF1 ELAVL2 ACO1 RBM24 HNRNPCL1 SRP14 RSF1 RBFOX1 SRSF11 CELF4 BOLL HNRNPD CELF2 U2AF2 QKI YTHDC1 HNRNPH1 CPEB1 FXR2 FUS FXR1 SAMD4A HNRNPK IGHMBP2 DAZAP1 ESRP2 HNRNPLL SUPV3L1 SRSF5 RBM46 PABPC4 PABPC1 ELAVL1 KHDRBS1 SART3 AGO2 PABPC5 PABPN1L

Column: CAM4-10-6114.nxml--Host_gene
Caption: was previously analyzed by Han et al.5 who identified 1025 statistically significant survival RESs, 5**4**  Revisiting clinically significant RNA editing sites that were individually implicated in cancers. p‐values less than 0.05 were boldedEquation (5)NEIL1COG3COPAGRIA2AZIN1BLCAPFLNB
Genes (9): ZNF397 TIPE1 SOD2 EEF1D MATR3 PLBD2 ZNF264 CCDC136 FLAD1

Column: CAM4-10-6114.nxml--RBP
Genes (8): FUS HNRNPF TIAL1 ELAVL1 SRSF1 SRSF6 ZC3H10 NOVA1

Column: CAM4-10-6114-s001.csv--Unnamed_5
Caption: and Table S4 and 79 altered miRNA‐matching 3′‐UTRs (Figure 4B, Table 3, and Table **S5**)  Table S5  Click here for additional data file
Genes (15): SOD2 XIAP DSEL TXNDC15 EMP2 DCAF16 FADS1 ZNF714 EIF2S3 SMYD4 ZNF264 ZNF738 TMT1A DNAJC24 ST3GAL2
